Gene lists read by software from the paper's tables and supplementary files (Rummagene). Names were converted to human gene symbols, whatever the organism studied; row order is not kept.

Genes (10): RPSA2, ZNF254, ZNF492, ZNF675, ZNF681, ZNF724, ZNF726, ZNF91, ZNF98, ZNF99
Column: 12885_2025_15341_MOESM11_ESM.xlsx-Cluster1_amp-Unnamed_16

Genes (13): ANKRD29, CABLES1, CABYR, CTAGE1, IMPACT, LAMA3, NPC1, OSBPL1A, RBBP8, RIOK3, RMC1, SLC35D4, TTC39C
Column: 12885_2025_15341_MOESM11_ESM.xlsx-Cluster1_amp-Unnamed_18

Genes (12): ADK, AP3M1, CAMK2G, COMTD1, DUSP29, KAT6B, LRMDA, PLAU, SAMD8, VCL, VDAC2, ZNF503
Column: 12885_2025_15341_MOESM11_ESM.xlsx-Cluster1_amp-Unnamed_22

Genes (8): CWH43, DCUN1D4, LRRC66, OCIAD1, OCIAD2, SGCB, SPATA18, USP46
Column: 12885_2025_15341_MOESM11_ESM.xlsx-Cluster1_amp-Unnamed_23

Genes (20): C19orf33, DPF1, KCNK6, PPP1R14A, SIPA1L3, SPINT2, WDR87, YIF1B, ZFP30, ZNF383, ZNF527, ZNF540, ZNF569, ZNF570, ZNF571, ZNF573, ZNF585B, ZNF607, ZNF793, ZNF875
Column: 12885_2025_15341_MOESM11_ESM.xlsx-Cluster1_amp-Unnamed_25

Genes (15): KRTAP4-1, KRTAP4-11, KRTAP4-12, KRTAP4-2, KRTAP4-3, KRTAP4-4, KRTAP4-5, KRTAP4-6, KRTAP4-8, KRTAP4-9, KRTAP9-1, KRTAP9-2, KRTAP9-3, KRTAP9-4, KRTAP9-8
Column: 12885_2025_15341_MOESM11_ESM.xlsx-Cluster1_amp-Unnamed_27

Genes (6): ACHE, MUC12, MUC17, SRRT, TRIP6, UFSP1
Column: 12885_2025_15341_MOESM11_ESM.xlsx-Cluster1_del-7q22_1

Genes (5): ABCD2, CNTN1, LRRK2, REDIC1, SLC2A13
Column: 12885_2025_15341_MOESM11_ESM.xlsx-Cluster1_del-12q12

Genes (21): ACTL9, ADAMTS10, ANGPTL4, CD320, HNRNPM, KANK3, MBD3L1, MUC16, MYO1F, NDUFA7, OR1M1, OR2Z1, OR7G1, OR7G2, OR7G3, PRAM1, RAB11B, RPS28, ZNF317, ZNF414, ZNF558
Column: 12885_2025_15341_MOESM11_ESM.xlsx-Cluster1_del-19p13_2

Genes (16): DEFB103A, DEFB103B, DEFB104A, DEFB104B, DEFB105A, DEFB105B, DEFB106A, DEFB106B, DEFB107A, DEFB107B, DEFB109B, DEFB4B, FAM90A20, FAM90A7, SPAG11B, ZNF705G
Column: 12885_2025_15341_MOESM11_ESM.xlsx-Cluster1_del-8p23_1

Genes (5): HLA-DQA1, HLA-DQA2, HLA-DQB1, HLA-DQB2, HLA-DRB1
Column: 12885_2025_15341_MOESM11_ESM.xlsx-Cluster1_del-6p21_32

Genes (23): AADACL3, AADACL4, CFAP107, DHRS3, HNRNPCL1, PRAMEF1, PRAMEF10, PRAMEF11, PRAMEF12, PRAMEF13, PRAMEF14, PRAMEF15, PRAMEF18, PRAMEF19, PRAMEF2, PRAMEF20, PRAMEF22, PRAMEF4, PRAMEF5, PRAMEF6, PRAMEF7, PRAMEF8, PRAMEF9
Column: 12885_2025_15341_MOESM11_ESM.xlsx-Cluster1_del-1p36_21

Genes (13): CDKN2A, CDKN2B, DMRTA1, ELAVL2, IFNA1, IFNA13, IFNA2, IFNA5, IFNA6, IFNA8, IFNE, KLHL9, MTAP
Column: 12885_2025_15341_MOESM11_ESM.xlsx-Cluster1_del-9p21_3

Genes (38): ADIRF, ANXA11, ATAD1, BMPR1A, CCSER2, CDHR1, DYDC1, DYDC2, FAM25A, GHITM, GLUD1, GPR15LG, GRID1, KLLN, LDB3, LIPF, LIPJ, LIPK, LRIT1, LRIT2, MAT1A, MINPP1, MMRN2, NRG3, NUTM2A, NUTM2D, OPN4, PAPSS2, PLAC9, PRXL2A, PTEN, RGR, RNLS, SH2D4B, SHLD2, SNCG, TSPAN14, WAPL
Column: 12885_2025_15341_MOESM11_ESM.xlsx-Cluster1_del-10q23_2

Genes (26): OR14C36, OR14I1, OR2G6, OR2M2, OR2M3, OR2M4, OR2M5, OR2M7, OR2T1, OR2T10, OR2T11, OR2T12, OR2T2, OR2T27, OR2T29, OR2T3, OR2T33, OR2T34, OR2T35, OR2T4, OR2T5, OR2T6, PGBD2, SH3BP5L, ZNF672, ZNF692
Column: 12885_2025_15341_MOESM11_ESM.xlsx-Cluster1_del-1q44

Genes (13): FCAR, KIR2DL1, KIR2DL3, KIR2DL4, KIR2DS4, KIR3DL1, KIR3DL2, KIR3DL3, LILRA1, LILRA2, LILRB1, LILRB4, NCR1
Column: 12885_2025_15341_MOESM11_ESM.xlsx-Cluster1_del-19q13_42

Genes (29): ADAMTS4, APOA2, ARHGAP30, B4GALT3, CFAP126, DEDD, F11R, FCER1G, FCGR2A, FCGR2C, FCGR3A, HSPA6, ITLN1, ITLN2, KLHDC9, MPZ, NDUFS2, NECTIN4, NIT1, NR1I3, PCP4L1, PFDN2, PPOX, SDHC, TOMM40L, TSTD1, UFC1, USF1, USP21
Column: 12885_2025_15341_MOESM11_ESM.xlsx-Cluster1_del-1q23_3

Genes (30): BPHL, CDYL, DUSP22, ECI2, EXOC2, FAM217A, FAM50B, FARS2, FOXC1, FOXF2, FOXQ1, GMDS, HUS1B, IRF4, LYRM4, MYLK4, NQO2, PPP1R3G, PRP4K, PSMG4, PXDC1, RIPK1, RPP40, SERPINB1, SERPINB6, SERPINB9, SLC22A23, TUBB2A, TUBB2B, WRNIP1
Column: 12885_2025_15341_MOESM11_ESM.xlsx-Cluster1_del-6p25_3

Genes (8): ABCB10, ACTA1, CCSAP, NUP133, RAB4A, RHOU, TAF5L, URB2
Column: 12885_2025_15341_MOESM11_ESM.xlsx-Cluster2_amp-1q42_13

Genes (23): ARHGEF39, CA9, CCDC107, CD72, CIMIP2B, CREB3, FAM221B, GBA2, HINT2, HRCT1, MSMP, NPR2, OR13J1, OR2S2, RECK, RGP1, RUSC2, SIT1, SPAG8, TESK1, TLN1, TMEM8B, TPM2
Column: 12885_2025_15341_MOESM11_ESM.xlsx-Cluster2_amp-9p13_3

Genes (8): ATP6V0D2, CNBD1, CNGB3, CPNE3, PSKH2, RMDN1, SLC7A13, WWP1
Column: 12885_2025_15341_MOESM11_ESM.xlsx-Cluster2_amp-8q21_2; 12885_2025_15341_MOESM11_ESM.xlsx-Cluster3_amp-8q21_2

Genes (37): AKT2, BLVRB, C19orf47, CCNP, CLC, COQ8B, DLL3, DYRK1B, EID2, EID2B, FBL, FCGBP, HIPK4, ITPKC, LEUTX, LGALS13, LGALS14, LGALS16, LTBP4, MAP3K10, NUMBL, PLD3, PLEKHG2, PRX, PSMC4, RPS16, SELENOV, SERTAD1, SERTAD3, SHKBP1, SPTBN4, SUPT5H, TIMM50, TTC9B, ZNF546, ZNF780A, ZNF780B
Column: 12885_2025_15341_MOESM11_ESM.xlsx-Cluster2_amp-19q13_2

Genes (20): HNRNPCL1, PRAMEF1, PRAMEF10, PRAMEF11, PRAMEF12, PRAMEF13, PRAMEF14, PRAMEF15, PRAMEF17, PRAMEF18, PRAMEF19, PRAMEF2, PRAMEF20, PRAMEF22, PRAMEF4, PRAMEF5, PRAMEF6, PRAMEF7, PRAMEF8, PRAMEF9
Column: 12885_2025_15341_MOESM11_ESM.xlsx-Cluster2_del-1p36_21

Genes (7): H2AC25, H2BC26, H3-4, OBSCN, RNF187, TRIM11, TRIM17
Column: 12885_2025_15341_MOESM11_ESM.xlsx-Cluster3_amp-1q42_13

Genes (9): DCUN1D4, ERVMER34-1, FIP1L1, LRRC66, RASL11B, SCFD2, SGCB, SPATA18, USP46
Column: 12885_2025_15341_MOESM11_ESM.xlsx-Cluster3_amp-4p11

Genes (13): CALY, CYP2E1, DUX4, ECHS1, FRG2B, FUOM, MTG1, PAOX, PRAP1, SPRN, SYCE1, TUBGCP2, ZNF511
Column: 12885_2025_15341_MOESM11_ESM.xlsx-Cluster3_amp-10q26_3

Genes (21): ANKRD27, C19orf12, CCNE1, DPY19L3, NUDT19, PDCD5, PLEKHF1, POP4, RGS9BP, RPSA2, TDRD12, TSHZ3, UQCRFS1, URI1, VSTM2B, ZNF254, ZNF507, ZNF536, ZNF675, ZNF681, ZNF726
Column: 12885_2025_15341_MOESM11_ESM.xlsx-Cluster3_amp-19q12

Genes (14): SIPA1L3, WDR87, ZFP30, ZNF383, ZNF527, ZNF540, ZNF569, ZNF570, ZNF571, ZNF573, ZNF585B, ZNF607, ZNF793, ZNF875
Column: 12885_2025_15341_MOESM11_ESM.xlsx-Cluster3_amp-19q13_12

Genes (17): ADGRA2, ADRB3, ASH2L, BAG4, BRF2, DDHD2, EIF4EBP1, FGFR1, GOT1L1, LETM2, LSM1, NSD3, PLEKHA2, PLPP5, RAB11FIP1, STAR, TACC1
Column: 12885_2025_15341_MOESM11_ESM.xlsx-Cluster3_amp-8p11_22

Genes (24): ARPC1A, ARPC1B, ASNS, ATP5MF-PTCD1, BAIAP2L1, BHLHA15, BRI3, BUD31, DLX5, DLX6, KPNA7, LMTK2, MYH16, NPTX2, OCM2, PDAP1, PTCD1, SDHAF3, SLC25A13, SMURF1, TAC1, TECPR1, TMEM130, TRRAP
Column: 12885_2025_15341_MOESM11_ESM.xlsx-Cluster3_amp-7q21_3

Genes (55): ABCC10, BICRAL, BYSL, C6orf132, CCND3, CNPY3, CRIP3, CUL7, CUL9, DLK2, DNPH1, FOXP4, FRS3, GNMT, GTPBP2, GUCA1A, GUCA1B, KLC4, KLHDC3, LRRC73, MAD2L1BP, MDFI, MEA1, MED20, MRPL2, MRPS10, MRPS18A, PEX39, PEX6, PGC, POLH, POLR1C, PPP2R5D, PRICKLE4, PRPH2, PTCRA, PTK7, RPL7L1, RRP36, RSPH9, SLC22A7, SRF, TAF8, TBCC, TFEB, TJAP1, TOMM6, TRERF1, TTBK1, UBR2, USP49, VEGFA, XPO5, YIPF3, ZNF318
Column: 12885_2025_15341_MOESM11_ESM.xlsx-Cluster3_amp-6p21_1

Genes (17): ABHD3, ANKRD29, ANKRD30B, CABLES1, CTAGE1, ESCO1, GATA6, GREB1L, LAMA3, MIB1, NPC1, RBBP8, RIOK3, RMC1, ROCK1, SLC35D4, SNRPD1
Column: 12885_2025_15341_MOESM11_ESM.xlsx-Cluster3_amp-18q11_2

Genes (18): DEFB104A, DEFB104B, DEFB105A, DEFB105B, DEFB106A, DEFB106B, DEFB107A, DEFB107B, FAM90A10, FAM90A13, FAM90A14, FAM90A18, FAM90A19, FAM90A7, FAM90A8, FAM90A9, SPAG11A, SPAG11B
Column: 12885_2025_15341_MOESM11_ESM.xlsx-Cluster3_amp-8p23_1

Genes (7): BCAS1, CYP24A1, DOK5, PFDN4, TSHZ2, ZFP64, ZNF217
Column: 12885_2025_15341_MOESM11_ESM.xlsx-Cluster3_amp-20q13_2

Genes (44): ABCC3, ACSF2, ANKRD40, ANKRD40CL, CA10, CACNA1G, CHAD, COL1A1, DLX3, DLX4, EME1, EPN3, FAM117A, ITGA3, KAT7, KIF2B, LRRC59, LUC7L3, MBTD1, MRPL27, MYCBPAP, NGFR, NME1, NME1-NME2, NME2, NXPH3, PDK2, PHB1, PPP1R9B, RSAD1, SAMD14, SGCA, SLC35B1, SPAG9, SPATA20, SPOP, TAC4, TMEM92, TOB1, TOM1L1, UTP18, WFIKKN2, XYLT2, ZNF652
Column: 12885_2025_15341_MOESM11_ESM.xlsx-Cluster3_amp-17q21_33

Genes (24): ACO2, ADSL, CACNA1I, CHADL, DNAJB7, ENTHD1, EP300, GRAP2, L3MBTL2, MCHR1, MRTFA, PHF5A, POLR3H, RANGAP1, RBX1, SACK1F, SGSM3, SLC25A17, ST13, TEF, TNRC6B, TOB2, XPNPEP3, ZC3H7B
Column: 12885_2025_15341_MOESM11_ESM.xlsx-Cluster3_amp-22q13_2

Genes (6): CCDC82, CEP57, CNTN5, JRKL, MAML2, MTMR2
Column: 12885_2025_15341_MOESM11_ESM.xlsx-Cluster3_amp-11q21

Genes (17): ARHGDIG, AXIN1, FAM234A, HBA1, HBA2, HBM, HBQ1, HBZ, LUC7L, MPG, MRPL28, NPRL3, PDIA2, POLR3K, RGS11, RHBDF1, SNRNP25
Column: 12885_2025_15341_MOESM11_ESM.xlsx-Cluster3_amp-16p13_3

Genes (6): HLA-DOB, HLA-DQA1, HLA-DQA2, HLA-DQB1, HLA-DQB2, HLA-DRB1
Column: 12885_2025_15341_MOESM11_ESM.xlsx-Cluster3_del-6p21_32

Genes (36): ACO1, C9orf72, CAAP1, CDKN2A, CDKN2B, DMRTA1, ELAVL2, EQTN, FOCAD, HACD4, IFNA1, IFNA10, IFNA13, IFNA14, IFNA16, IFNA17, IFNA2, IFNA21, IFNA4, IFNA5, IFNA6, IFNA7, IFNA8, IFNB1, IFNE, IFNK, IFNW1, IFT74, KLHL9, LINGO2, LRRC19, MOB3B, MTAP, PLAA, TEK, TUSC1
Column: 12885_2025_15341_MOESM11_ESM.xlsx-Cluster3_del-9p21_1

Genes (8): DCC, ELAC1, MAPK4, ME2, MEX3C, MRO, SKA1, SMAD4
Column: 12885_2025_15341_MOESM11_ESM.xlsx-Cluster3_del-18q21_2

Genes (9): DEFA1, DEFA1B, DEFA3, DEFA4, DEFA5, DEFA6, DEFB1, FAM90A13, FAM90A14
Column: 12885_2025_15341_MOESM11_ESM.xlsx-Cluster3_del-8p23_1

Genes (17): ACTL9, ADAMTS10, HNRNPM, MBD3L1, MUC16, MYO1F, OR1M1, OR2Z1, OR7D2, OR7D4, OR7G1, OR7G2, OR7G3, PRAM1, ZNF317, ZNF414, ZNF558
Column: 12885_2025_15341_MOESM11_ESM.xlsx-Cluster3_del-19p13_2

Genes (16): ADAM8, CALY, CYP2E1, DUX4, ECHS1, FRG2B, FUOM, MTG1, PAOX, PRAP1, SPRN, SYCE1, TUBGCP2, UTF1, VENTX, ZNF511
Column: 12885_2025_15341_MOESM11_ESM.xlsx-Cluster3_del-10q26_3

Genes (34): ARID1A, CATSPER4, CD164L2, CD52, CEP85, CNKSR1, CRYBG2, DHDDS, FAM110D, FCN3, GPATCH3, GPN2, HMGN2, KDF1, LIN28A, MAP3K6, NR0B2, NUDC, PDIK1L, PIGV, RPS6KA1, SFN, SH3BGRL3, SLC9A1, SYTL1, TENT5B, TMEM222, TRIM63, TRNP1, UBXN11, WDTC1, ZDHHC18, ZNF593, ZNF683
Column: 12885_2025_15341_MOESM11_ESM.xlsx-Cluster3_del-1p36_11

Genes (17): ABCD2, ALG10, ALG10B, BICD1, CNTN1, CPNE8, DNM1L, FGD4, H3-5, KIF21A, LRRK2, PKP2, REDIC1, RESF1, SLC2A13, SYT10, YARS2
Column: 12885_2025_15341_MOESM11_ESM.xlsx-Cluster3_del-12q12

Genes (16): ANKMY1, ASB1, CAPN10, COPS9, DUSP28, GPC1, GPR35, HDAC4, IFT54, NDUFA10, OR6B2, OR6B3, OTOS, PRR21, RNPEPL1, TWIST2
Column: 12885_2025_15341_MOESM11_ESM.xlsx-Cluster3_del-2q37_3

Genes (28): OR14C36, OR14I1, OR2G6, OR2L2, OR2L3, OR2M2, OR2M3, OR2M4, OR2M5, OR2M7, OR2T1, OR2T10, OR2T11, OR2T12, OR2T2, OR2T27, OR2T29, OR2T3, OR2T33, OR2T34, OR2T35, OR2T4, OR2T5, OR2T6, PGBD2, SH3BP5L, ZNF672, ZNF692
Column: 12885_2025_15341_MOESM11_ESM.xlsx-Cluster3_del-1q44

Genes (60): ADTRP, BLOC1S5, BMP6, BPHL, C6orf52, CAGE1, CDYL, DSP, DUSP22, ECI2, EEF1E1, ELOVL2, ERVFRD-1, EXOC2, F13A1, FAM217A, FAM50B, FARS2, FOXC1, FOXF2, FOXQ1, GCM2, GCNT2, GMDS, HIVEP1, HUS1B, IRF4, LY86, LYRM4, MAK, MYLK4, NEDD9, NQO2, NRN1, PAK1IP1, PPP1R3G, PRP4K, PSMG4, PXDC1, RIOK1, RIPK1, RPP40, RREB1, SERPINB1, SERPINB6, SERPINB9, SLC22A23, SLC35B3, SMIM13, SNRNP48, SSR1, SYCP2L, TFAP2A, TMEM14B, TMEM14C, TMEM170B, TUBB2A, TUBB2B, TXNDC5, WRNIP1
Column: 12885_2025_15341_MOESM11_ESM.xlsx-Cluster3_del-6p25_2

Genes (209): ACOT12, ACTBL2, ADAMTS6, ADGRV1, AGGF1, ANKRA2, ANKRD31, ANKRD34B, ANKRD55, AP3B1, ARB2A, ARHGEF28, ARL15, ARRDC3, ARSB, ARSK, ATG10, BDP1, BHMT, BHMT2, BTF3, CARTPT, CAST, CCDC125, CCNB1, CCNH, CCNO, CD180, CDC20B, CDK7, CENPH, CENPK, CERT1, CETN3, CHD1, CKMT2, CMYA5, COX7C, CRHBP, CWC27, DDX4, DEPDC1B, DHFR, DHX29, DIMT1, DMGDH, EDIL3, EFNA5, ELL2, ELOVL7, EMB, ENC1, ERAP1, ERAP2, ERBIN, ERCC8, ESM1, F2R, F2RL1, F2RL2, FAM151B, FAM169A, FAM174A, FAM81B, FBXL17, FCHO2, FER, FGF10, FOXD1, FST, GAPT, GCNT4, GFM2, GIN1, GLRX, GPBP1, GPR150, GPX8, GTF2H2, GTF2H2C, GTF2H2C_2, GZMA, GZMK, HAPLN1, HCN1, HEXB, HMGCR, HOMER1, HSPB3, HTR1A, IL31RA, IL6ST, IPO11, IQGAP2, ISL1, ITGA1, ITGA2, JMY, KGD4, KIAA0825, KIF2A, LHFPL2, LIX1, LNPEP, LRRC70, LYSMD3, MACIR, MAN2A1, MAP1B, MAP3K1, MARVELD2, MAST4, MBLAC2, MCCC2, MCIDAS, MCTP1, MEF2C, MIER3, MOCS2, MRPS27, MRPS30, MSH3, MTREX, MTX3, NAIP, NDUFAF2, NDUFS4, NLN, NNT, NR2F1, NSA2, NUDT12, OCLN, OTP, PAM, PARP8, PCSK1, PDE4D, PDE8B, PELO, PIK3R1, PJA2, PLK2, PLPP1, POC5, POLK, POLR3G, POU5F2, PPIP5K2, PPWD1, PTCD2, RAB3C, RAD17, RASA1, RASGRF2, RFESD, RGMB, RGS7BP, RHOBTB3, RIOK2, RNF180, RPS23, S100Z, SCAMP1, SERF1A, SERF1B, SERINC5, SETD9, SGTB, SHISAL2B, SKIC3, SLC25A46, SLC30A5, SLC38A9, SLCO4C1, SLCO6A1, SLF1, SMIM15, SMN1, SMN2, SNX18, SPATA9, SPZ1, SREK1, SREK1IP1, SSBP2, ST8SIA4, SV2C, TAF9, TBCA, TENT2, THBS4, TMEM161B, TMEM167A, TMEM171, TMEM174, TMEM232, TNPO1, TRAPPC13, TRIM23, UTP15, VCAN, WDR41, XRCC4, ZBED3, ZCCHC9, ZFYVE16, ZNF366, ZSWIM6
Column: 12885_2025_15341_MOESM11_ESM.xlsx-Cluster3_del-5q13_2

Genes (20): AADACL3, AADACL4, CFAP107, DHRS3, HNRNPCL1, PRAMEF1, PRAMEF10, PRAMEF11, PRAMEF12, PRAMEF13, PRAMEF14, PRAMEF15, PRAMEF2, PRAMEF22, PRAMEF4, PRAMEF5, PRAMEF6, PRAMEF7, PRAMEF8, PRAMEF9
Column: 12885_2025_15341_MOESM11_ESM.xlsx-Cluster3_del-1p36_21

Genes (142): ABHD14A, ABHD14A-ACY1, ABHD14B, ACTR8, ACY1, ALAS1, AMIGO3, AMT, APEH, ARHGEF3, ARIH2, ATRIP, BAP1, BSN, C3orf18, C3orf62, CACNA1D, CACNA2D2, CACNA2D3, CAMKV, CCDC51, CCDC66, CCDC71, CDHR4, CELSR3, CHDH, CISH, COL7A1, CYB561D2, DAG1, DALRD3, DCAF1, DCP1A, DNAH1, DOCK3, DUSP7, ERC2, GLT8D1, GLYCTK, GMPPB, GNAI2, GNAT1, GNL3, GPR62, GPX1, GRM2, HEMK1, HESX1, HYAL1, HYAL2, HYAL3, IFRD2, IHO1, IL17RB, IL17RD, IMPDH2, INKA1, IP6K1, IP6K2, IQCF1, IQCF2, IQCF3, IQCF5, IQCF6, ITIH1, ITIH3, ITIH4, KLHDC8B, LAMB2, LRTM1, LSMEM2, MANF, MAPKAPK3, MON1A, MST1, MST1R, MUSTN1, NCKIPSD, NDUFAF3, NEK4, NICN1, NISCH, NPRL2, NT5DC2, P4HTM, PARP3, PBRM1, PCBP4, PFKFB4, PHF7, POC1A, PPM1M, PRKAR2A, PRKCD, QRICH1, RAD54L2, RASSF1, RBM15B, RBM5, RBM6, RFT1, RHOA, RNF123, RPL29, RRP9, SELENOK, SEMA3B, SEMA3F, SEMA3G, SFMBT1, SHISA5, SLC25A20, SLC26A6, SLC38A3, SPATA12, SPCS1, STAB1, STIMATE, STIMATE-MUSTN1, TASOR, TCTA, TEX264, TKT, TLR9, TMA7, TMEM115, TMEM89, TNNC1, TRAIP, TREX1, TUSC2, TWF2, UBA7, UCN2, UQCC5, UQCRC1, USP19, USP4, WDR6, WDR82, WNT5A, ZMYND10
Column: 12885_2025_15341_MOESM11_ESM.xlsx-Cluster3_del-3p21_1

Genes (36): ACR, ADM2, ALG12, ARSA, BRD1, CHKB, CIMAP1B, CPT1B, CRELD2, DENND6B, HDAC10, IL17REL, KLHDC7B, LMF2, MAPK11, MAPK12, MAPK8IP2, MIOX, MLC1, MOV10L1, NCAPH2, PANX2, PIM3, PLXNB2, PPP6R2, RABL2B, SBF1, SCO2, SELENOO, SHANK3, SYCE3, TAFA5, TRABD, TUBGCP6, TYMP, ZBED4
Column: 12885_2025_15341_MOESM11_ESM.xlsx-Cluster3_del-22q13_33

Genes (35): APPBP2, BCAS3, BRIP1, CA4, CHCT1, CLTC, DHX40, GDPD1, HEATR6, HSF5, INTS2, MED13, MTMR4, NACA2, PPM1D, PPM1E, PRR11, PTRH2, RAD51C, RNF43, RNFT1, RPS6KB1, SEPTIN4, SKA2, SMG8, SUPT4H1, TBX2, TBX4, TEX14, TRIM37, TSPOAP1, TUBD1, USP32, VMP1, YPEL2
Column: 12885_2025_15341_MOESM11_ESM.xlsx-Cluster3_del-17q23_1

Genes (12): DMRT1, DMRT2, DMRT3, DOCK8, FOXD4, KANK1, KCNV2, PUM3, SMARCA2, VLDLR, WASHC1, ZNG1A
Column: 12885_2025_15341_MOESM11_ESM.xlsx-Cluster3_del-9p24_3

Genes (58): ACHE, ACTL6B, AGFG2, AP1S1, AP4M1, CLDN15, CNPY4, COL26A1, COPS6, EPHB4, EPO, FBXO24, FIS1, GAL3ST4, GIGYF1, GNB2, GPC2, IFT22, LAMTOR4, LRCH4, MBLAC1, MCM7, MEPCE, MOGAT3, MOSPD3, MUC12, MUC17, MYL10, NAT16, NYAP1, PCOLCE, PILRA, PILRB, PLOD3, POP7, PPP1R35, PVRIG, SAP25, SERPINE1, SLC12A9, SPACDR, SPDYE3, SRRT, STAG3, TAF6, TFR2, TRAPPC14, TRIM56, TRIP6, TSC22D4, UFSP1, VGF, ZAN, ZCWPW1, ZKSCAN1, ZNF3, ZNHIT1, ZSCAN21
Column: 12885_2025_15341_MOESM11_ESM.xlsx-Cluster3_del-7q22_1

Paper: PMC12821805 (part 2 of 2)
